Source: Rummagene, which extracts columns of genes from supplementary tables. Genes are given as human symbols even where the study used another organism, and not in the table's order.

Genes (493): ABCE1, ABHD5, ACBD3, ACLY, ACSL3, ACSL4, ACTA2, ACTG1, ACTN1, ACTN2, ACTN4, ACTR1A, ACTR2, ACTR3, AHCY, AHNAK, AKAP12, ALDH1A1, ALDOA, ANP32A, ANXA1, ANXA11, ANXA2, ANXA3, ANXA4, ANXA5, ANXA6, AP1B1, APEX1, ARCN1, ARF3, ARF4, ARHGDIA, ARHGDIB, ARSA, ATIC, ATP6V1A, ATP6V1B2, AUP1, BASP1, BGN, CALD1, CALR, CALU, CAND1, CAP1, CAPG, CAPN1, CAPN2, CAPNS1, CAPRIN1, CAPZA1, CAPZA2, CAPZB, CAST, CAVIN1, CAVIN2, CBX3, CCAR2, CCN1, CCT2, CCT3, CCT4, CCT5, CCT6A, CCT7, CCT8, CDC37, CFL1, CHMP4B, CLIC1, CLIC4, CLINT1, CLTC, CLU, CNDP2, CNN3, COPA, COPB1, COPB2, COPG1, COPS4, CPNE1, CSDE1, CSE1L, CTSB, CTTN, CYB5R3, DARS1, DBN1, DCTN1, DCTN2, DDAH2, DDB1, DDX1, DDX17, DDX39A, DDX39B, DDX3Y, DDX6, DHRS1, DHRS3, DHX15, DNAJB4, DPYSL2, DPYSL3, DYNC1I2, DYNC1LI1, DYNC1LI2, EEA1, EEF1A1, EEF1D, EEF1G, EEF2, EFEMP1, EHD2, EIF2A, EIF2S1, EIF2S2, EIF3A, EIF3B, EIF3C, EIF3D, EIF3E, EIF3F, EIF3G, EIF3H, EIF3I, EIF3J, EIF3L, EIF4A1, EIF4A2, EIF4G1, EIF4H, ENO1, EPB41L3, EPRS1, ERP29, EZR, FAF2, FAM120A, FASN, FH, FKBP4, FKBP5, FLNA, FLNB, FLNC, FN1, FSCN1, FUBP1, FUS, G3BP1, G3BP2, G6PD, GAA, GANAB, GAPDH, GBE1, GDI1, GDI2, GLB1, GLRX3, GMPS, GNAI2, GNS, GPI, GSN, GSS, GSTP1, H4C1, HCLS1, HDLBP, HNRNPD, HNRNPF, HNRNPH2, HNRNPK, HNRNPU, HNRNPUL1, HSD17B11, HSD17B4, HSP90AA1, HSP90AB1, HSP90B1, HSPA1B, HSPA1L, HSPA2, HSPA4, HSPA5, HSPA8, HSPA9, HSPB1, HSPD1, HSPG2, HSPH1, HYOU1, IARS1, IDE, IDH1, IGF2BP1, IGF2BP2, IGF2BP3, ILF2, ILF3, IMPDH2, IPO5, IPO7, IQGAP1, KARS1, KCTD12, KHSRP, KIF5B, KLC1, KPNB1, LAP3, LARS1, LASP1, LDAF1, LDAH, LDHA, LDHB, LGALS1, LPCAT1, LPCAT2, LPCAT4, LSS, LTA4H, LUZP1, MAP4, MARCKS, MAT2A, MAT2B, MCAM, MCM3, MDH2, MMRN1, MSN, MTHFD1, MVP, MYH9, MYL12A, NACA, NAE1, NAMPT, NANS, NAP1L1, NAP1L4, NASP, NES, NNMT, NPEPPS, NPM1, NSDHL, NSFL1C, NSUN2, NUCB1, NUCB2, NUCLEOLIN, NUDC, OLA1, OTUB1, P4HB, PA2G4, PABPC1, PABPC4, PAICS, PALMD, PAPSS1, PARK7, PARP1, PCBP1, PCNA, PCNP, PDCD6IP, PDIA3, PDIA4, PDIA6, PDLIM1, PDLIM5, PEBP1, PEPD, PFAS, PFKP, PFN1, PGD, PGK1, PGM2, PIR, PKM, PLA2G4A, PLA2G4C, PLAA, PLEC, PLIN2, PLIN3, PLOD2, PLS3, PML, PNP, PNPLA2, PPIA, PPIB, PPM1F, PPM1G, PPP1R7, PPP2R1A, PPP2R2A, PRCP, PRDX1, PRDX2, PRDX4, PRDX6, PREP, PRKAR1A, PRKCSH, PRMT1, PRPH, PSMA4, PSMA5, PSMA6, PSMA7, PSMB1, PSMB3, PSMB5, PSMC1, PSMC2, PSMC3, PSMC4, PSMC5, PSMC6, PSMD1, PSMD11, PSMD12, PSMD13, PSMD14, PSMD2, PSMD3, PSMD4, PSMD5, PSMD6, PSME1, PSME2, PTBP1, PTGR1, PTMA, PUF60, RAB11B, RAB14, RAB18, RAB1A, RAB2B, RAB3B, RAB5A, RAB5B, RAB5C, RAB7A, RACK1, RARS1, RBM12, RCN1, RDX, RECQL, RNH1, RPA1, RPL10A, RPL13, RPL17, RPL18, RPL22, RPL23A, RPL27, RPL3, RPL5, RPL6, RPL7A, RPL8, RPLP0, RPLP2, RPS13, RPS14, RPS16, RPS17, RPS18, RPS19, RPS2, RPS20, RPS25, RPS3, RPS3A, RPS4X, RPS4Y1, RPS7, RPS8, RPS9, RPSA, RTCB, RTN4, RUVBL1, RUVBL2, SAE1, SAMHD1, SARNP, SART3, SCCPDH, SEC23A, SEC31A, SERBP1, SERPINB6, SERPINB9, SERPINH1, SET, SF1, SF3A1, SF3B3, SND1, SNRPA, SNX1, SPTAN1, SPTBN1, SQLE, SRP68, SRRT, SRSF1, SSB, ST13, STAT1, STIP1, STMN1, STRAP, SWAP70, SYNCRIP, TAGLN, TAGLN2, TALDO1, TARS1, TCP1, TFG, TGM2, THBS1, TKT, TLN1, TNPO1, TPI1, TPM1, TPM2, TPM3, TPM4, TRIM28, TUBA1C, TUBB, TUBB2B, TUBB3, TUBB4B, TUBB6, TXNDC5, TXNL1, TXNRD1, UBA1, UBA3, UBA52, UBAP2L, UBE4A, UBXN4, UFD1, UGDH, UGGT1, UGP2, USO1, USP14, USP5, VARS1, VAT1, VCL, VCP, VIM, VPS26A, VPS35, VWF, WARS1, WDR1, XPNPEP1, XPO1, XRCC5, XRCC6, YARS1, YBX1, YBX3, YWHAB, YWHAE, YWHAG, YWHAQ, YWHAZ, ZYX
Column: jci-133-173160-s173.xlsx-Table_1_HUVEC_LD_proteins-Gene_Symbol
Caption: Supplemental table 1

Paper: PMC10721151
